Gene lists read by software from the paper's tables and supplementary files (Rummagene). Names were converted to human gene symbols, whatever the organism studied; row order is not kept.

Genes (1002): KCNIP3, MYSM1, CCP110, LHX4, HIVEP1, NRN1, FAM3C, RFFL, SLC22A23, GREM1, CETN2, USP6, RAB3B, ELOVL4, ZMAT4, LARP4B, FAAP100, IKZF1, KCTD16, RNF220, SYPL1, COL10A1, RNF103, ZEB2, UBN2, PRKG1, IKZF2, SHOC2, PCGF2, MBNL1, PCDHA4, ABCD4, DCP2, SLC38A1, HLF, RASSF5, LGALSL, BAHD1, EPS8, INSYN2B, HPGD, CHD6, TBC1D12, SIK2, PPP2R2A, TANC2, MDGA1, SETD7, WIPF2, TSHZ2, POLR2C, PCNP, HIPK1, SASH1, UGP2, SERBP1, KMT2A, GNAI1, RAP1GAP, ANKRD34A, ABRAXAS2, SREK1, ARB2A, PTPRM, RND3, NCAN, FBRSL1, MEGF9, FGD4, SYNJ1, TCF19, SOCS4, RABEP1, GPR85, SH3GL1, PURB, NAA15, PPP2R2C, SLC7A11, SCAF11, PAIP2, PCDHA12, SACS, MAFG, GPR153, YIPF6, BBX, EIF5B, PRKAR2B, UNC13A, JADE2, SETBP1, BCL11B, ASPNAT, AMMECR1, EIF5A2, ADARB1, DNMT3A, PTPRK, FGF12, GOLT1B, CCDC89, NHLRC3, SIAH2, ADGRL3, CLCN5, ARHGAP26, CLCN3, PSMC2, CRKL, ATXN2, SAMD8, CASKIN1, LYSMD3, DCUN1D1, MBD6, CALN1, HS3ST2, SPAST, TEAD1, NFIA, TLK2, DAZAP1, OTUD7B, CREBZF, BCLAF3, SKIL, AGAP1, ELOVL5, PHETA1, KDM3B, MAPK8IP3, PCDHA11, BIRC6, TGIF2, DHX29, ITM2C, SLC17A6, SFMBT1, ANKRD13B, CBX5, CAMKK2, RNF19B, DIRAS1, BICDL1, ITPR2, SLAIN2, CADM2, ZFYVE26, POU3F2, ONECUT2, PAN3, HTR7, CASK, GNAI3, BRCC3, DNA2, CHFR, PDE8B, PLA2R1, DBNDD1, TSLIG3A, LRCH4, PPP4R3B, NRXN1, EFNB2, CBL, TMEM123, L3MBTL4, SHISA9, MPP2, COMMD3-BMI1, NECTIN1, ABI2, FGFR2, RSBN1, DUSP5, SLCO5A1, SNTB2, PDGFRA, RAB1A, CALM1, HOXA10, FKBP1A, RHOQ, TNC, FAM217B, SATB2, ZMIZ1, MED12L, PTPRA, MRGBP, ZBTB11, SHISA6, L3MBTL3, FBXO28, DNAJC27, RCC1, CYBRD1, SORBS1, FANCI, TMEM132B, DBN1, KLHL13, RASAL2, NPAS2, RCOR1, CDC42BPA, MAN2A1, DCAF10, SPRED2, EBF3, PKN2, ZNF532, CDK8, FCHO2, GFPT1, ZRANB1, MITF, SYS1, SCAMP5, HNRNPC, DNAAF9, SHANK2, SLC6A5, BTBD3, CDK17, NRCAM, INHBB, HOXB3, CLK3, NRXN3, TULP3, SRSF10, GALNT1, WDR7, ZNF37A, ANKRD52, CAB39L, WASL, NFIX, ANO4, KCNA3, CD47, FRMD4B, ZBTB41, TP53INP1, POU2F1, AFAP1L1, ARAP2, WDR44, AKAP19, NOTCH2, CBX1, ADGRB3, INSIG1, MARCHF4, ASIC1, TRPC3, SLF2, MEF2C, ARL5B, CREB1, YEATS4, GOLGA7, NR1D2, MBNL2, HIVEP2, RNF139, FAM162B, DST, ZNFX1, VASH2, ITSN1, ISLR2, KCTD9, AP3M1, CCDC50, PLPPR4, KCND2, WDR48, TCF7L2, AK4, UBE2H, SDC2, PHF6, GALNT13, TTC39C, AIF1L, EBF2, THAP6, CNOT7, ZDHHC2, JADE1, SYT1, KGD4, KCNK15, KALRN, BCAT1, CDH2, RRP1B, HP1BP3, NUP50, PHAF1, BEND3, LASP1, RABGAP1L, SP100, PDYN, EYA4, PLEKHF2, CSMD3, GPR45, MVB12B, TUB, NDRG4, RELN, PTP4A1, SEPTIN6, NFATC3, MIER3, STK38, ZIC5, RIMS3, CTNND2, OXSR1, PPP6C, GRIK5, MECP2, FLRT3, UBE2V2, IPO8, NAV1, KDM2A, PDSS2, C3orf70, SOCS5, GDE1, MYT1L, DCUN1D4, PPP2R5A, RASSF2, PLXNC1, ST8SIA5, HS6ST3, WNT2B, GNAS, TBC1D8B, BDP1, TSPAN5, YWHAZ, INSYN2A, KCNJ6, UBE2E2, RTN3, CPEB2, GADL1, CNN1, ZNF385A, TRAF5, KAT8, CUL3, LOX, STXBP1, LHX1, SLC16A14, PIGH, CSDE1, NEXMIF, DIRAS2, IKBKB, TRHDE, PPARGC1A, CILK1, THRB, COA1, ATRX, FRMD6, SYNE1, CPNE8, PIK3C2A, LRRC7, EDEM1, TMEM150C, SSH1, SGCZ, DDX21, NRAS, THOC2, PEX5L, AGPAT3, RNF38, KCNQ5, ZFP91, MDGA2, WASF3, SYT13, ZDHHC8, VAV3, PPP1CB, FRMD4A, SLC6A1, DPY19L3, TAC1, MAST4, SLK, LRRFIP1, EPB41L1, HCFC1, LCORL, CENPB, RLIM, YY1, CABLES1, SENP1, DOLPP1, DYNC1I2, TRIM9, EXTL3, SRP72, CCSER2, WDR47, BCLAF1, GABRB2, MCC, ZNF831, FRMPD4, PCDHA10, ARPP19, OTUB2, GPAM, C6orf62, LRRC19, TAOK3, GSK3B, LMLN, TXNDC5, PCDHA8, HMGB1, FAM20B, NF2, CNOT6L, KCNH1, IRAG1, SPECC1L, KLF3, FBXO41, SGCD, CACNB4, PUM2, PRLR, VOPP1, NMT2, FAM81A, PPP2R5C, LRRC55, PCDHAC1, MAP3K2, REPS2, KCNK2, GALNT4, STEAP3, TOB1, SCN1A, ARF6, RYBP, LIFR, ODR4, CTTNBP2NL, FZD4, ZNF583, SH3D19, LMNB1, MTMR12, YWHAB, LRP1B, RNF114, RET, B3GAT1, PLCXD3, JMY, RPS6KB1, BIRC5, PKP4, ZMIZ2, TMEM9B, GASK1B, PCDHA7, SHC4, GHITM, MEPCE, UBE2Q2, TSPAN3, AGO1, SYNGR1, TPD52, ADGRG6, PRKCE, ERC2, SFRP2, AP1S2, TMX1, PDE3A, RICTOR, LAMP2, RIMS4, ALAS2, PLD5, TPBGL, RHOBTB1, CNKSR3, USP34, CDS1, PCDH8, ADRB1, UEVLD, MINAR1, PCDHA6, SENP5, PPP1R12C, SRCIN1, SLC18A2, ANKRD40, NAB1, NBEA, FUT9, C11orf87, SLAIN1, AFF4, ZBTB20, PHIP, PPP1R26, SCAI, PIK3R1, BCL9, MDFIC, SUPT20H, SMPD3, DESI2, C7orf25, NPY1R, TRMT9B, GNAI2, DDX17, CORO1C, SPSB1, NACC1, PFN2, LMO3, CTDSPL, GPR63, DCLK1, FBN2, INTS6, NAPEPLD, RIPOR2, ADGRL1, COL1A1, SERINC5, SNX18, PPP4R2, MOB1B, ERBB4, PIEZO2, SSR3, SEPHS1, TMPO, CHM, ZNF654, RPS6KA3, PLPP3, SLC16A10, YPEL2, ABCG4, LCOR, PHF20, FYCO1, NEURL4, HS3ST3B1, SOCS6, TMEM163, MYF5, MYO16, BIVM, NUFIP2, DNAL1, APH1B, SLC6A6, KCNT1, ZNF697, UBQLN2, SEMA6B, AGO4, LDLRAD4, KIF2A, ABLIM3, MAGI2, GNB1, TRMT13, PALM2AKAP2, EGLN3, RBM18, HCN3, ELL2, USP45, ST18, KCND1, ABCD2, KLHDC10, POPDC1, SLC35F1, RPP25, SLITRK6, UQCR10, MYORG, CBX7, SERP1, SORCS1, KPNA1, FCHSD2, SH3BP4, VSIG10, ARHGEF12, POLD3, GRM1, NEBL, SERTAD2, CELF1, TSPAN9, FLRT2, WDR26, ADO, FLT1, ELFN2, RIMS1, LPCAT1, AZIN1, ANKRD27, RPS6KA6, FHOD3, RAPGEF4, FAM13A, STXBP5, CHL1, CCN2, HNRNPA1L2, FRZB, MED1, TACC1, QSER1, RAP1GDS1, RGS17, SSR1, TMEM151A, BRPF3, PLCG1, MINDY2, LYPD6B, COA5, ADCY9, XPO5, THSD7A, KIAA0040, ZFX, KIF16B, RAPGEF5, JDP2, PXN, AGO3, RIMBP2, TNFAIP1, MACC1, JAG1, SPOCK3, OTP, PPP2CB, CHST8, TP53INP2, DPF3, MSL2, FAF2, ZDHHC23, GDPD5, MOSPD1, ETNK1, KIF21B, CNTNAP2, DYNC1LI1, EIF3J, CERT1, PAG1, KIRREL3, HOOK1, GPR137C, PURA, SLC1A2, ANKRD44, PARD6B, ZKSCAN1, DACH1, DDX6, CCDC6, EBF1, CDK6, ZNF609, SKAP1, UGT8, SAMTOR, PCMTD2, NKAIN2, ZNF202, ST8SIA4, SCN2A, BPNT2, TMEM68, ORC2, RGS20, TRARG1, TENM3, ABL2, ATOSA, ACSL1, RNF41, KLF12, PLGRKT, DCC, RFX3, PTPRT, PDE12, ERMP1, SLC9A6, RAPGEF2, LPP, NXT2, GRIK3, C6orf120, RIF1, SH3TC2, CDC42SE2, RORA, PHF24, SLC35B2, STAM2, PLXNA2, LRIG1, MID2, DCX, ZNF518B, RANBP10, ASAP1, USP9X, SRGAP3, KPNA4, ROBO1, RAB8A, MKX, RAB30, PLXNA4, MARCKS, NR3C1, HIC2, KLF8, PPP1CC, FHL5, CHST3, IGF1, PPME1, NUDT10, ZC4H2, SLC5A3, FBXL2, SH3RF1, MTMR1, COMMD8, EPHA5, TAF11, SV2A, GALNT3, TNIK, CEP85L, GJA1, PUM1, SOX5, ATP8B4, KIT, DKK2, LGR4, DCBLD2, TMEM33, GRIA2, EPHA7, GNAO1, RARA, NFE2L1, THTPA, MTURN, CDCA7L, ADIPOR2, TCF12, ATXN1, MTF2, ARHGAP5, TMEM64, RBBP9, PCDHA5, GAB2, SNX4, PLAG1, GNG3, SERPINI1, HNRNPA1, HAPLN1, CTNNA2, EXD2, ETS2, ACTN1, FAM13B, LMO7, SOCS3, MARK1, DAGLA, AKT3, CDCP1, CLEC5A, AKIRIN1, SEC14L1, EXOC5, MPPED2, SNCAIP, SACM1L, SHTN1, NLGN1, GET4, ARAF, SOST, UBR3, GABPA, LRCH1, RAB8B, SP1, SV2B, VAMP7, TMEM25, ZNF236, RUNX1T1, DAAM1, CALU, BTG2, DPP6, SPRED1, TBX15, CCDC88A, GPM6A, PLCL2, PCDHA13, CACNA1I, SERTAD4, SEC61A1, ARL8B, SOX11, UBL3, HECTD4, ARL3, TCF20, PTPRR, YTHDF3, DOCK9, GRIA4, CAPZA2, DNAJC3, NHSL3, GAPVD1, KHDRBS1, RIC3, ATL1, BCL11A, MRPL19, KLHL25, CELF6, GRIP1, SPOPL, SAMD12, ELMO1, GPD1L, KANSL1, ARID4B, KDM5A, PCGF5, ATRN, RCBTB1, BICD1, FOXP2, CARMIL1, TTYH3, BAZ2B, SMCHD1, TENM1, PI4K2A, NUMB, SCN2B, MME, SPI1, KLF9, CACUL1, ZYG11B, IGF2, JADE3, PDE7A, TMEM47, SEMA6A, FLNC, USP32, KCNA1, HNRNPA3, PSD3, LIN28B, METTL21A, KIF3C, DKK3, PCDHA3, STYX, C1orf21, FUBP1, MAPK1IP1L, GAN, PCDHAC2, KLHL29, UBE2D1, PCDHA1, SPAG9, GLIPR2, ANK1, SNAI2, EPHA8, TFAP2E, PARP8, SLC12A2, GUCY1A2, SLC39A1, MCF2, PHC3, UBE2G1, PCDHA2, PTPN11, RBM47, PLEKHG1, LHFPL6, UBE3A, C5orf15, HOXD10, SNX13, ORC5, ADAM10, USP48, NAV3, NFAM1, SMG7, SLC24A4, SCRT1, STAU2, DNAJC13, RUNX2, SLC18A1, TRPS1, GSKIP, MIDEAS, GRM3, SLC6A17, GABRB3, IDH3A, DCDC2, ZBTB34, FOXN3, PCLO, TOX3, HOXA1, SIX4, ZWILCH, MBLAC2, MED17, ELK4, BMI1, SH3KBP1, SPTBN1, HECTD2, GLCE, CNOT2, DDX5, TMEM178A, PCDHA9, ROBO2, GRAMD4, RTN4, SHMT1, OBI1, CA2, ARK2C, MTMR6, RYK, LYVE1, ADAMTS5, RAB6A
Column: Table5.xlsx-mirDIP_218-Gene_Symbol

Genes (970): PCGF5, KCNK15, SPTBN1, AKAP19, CTDSPL, SPI1, TAC1, NKAIN2, ZNF518B, TSHZ2, PPP2CB, ADGRG6, SV2B, JDP2, NRXN1, GSKIP, ELK4, KIT, KHDRBS1, MEF2C, RGS17, PPP2R2A, TCF12, HOOK1, HMGB1, GNB1, KCND1, NFIA, SFRP2, KLF12, DCC, FLNC, RAB8A, GAPVD1, MED12L, DBN1, ADRB1, STAM2, ASPNAT, PTP4A1, ORC2, APH1B, DNAJC3, ROBO2, FUT9, TTYH3, KCNIP3, ONECUT2, PFN2, GABRB3, SHOC2, GNAI1, GALNT4, PCDHA7, PCDHA11, DCUN1D4, WDR26, MBNL2, KPNA1, KCNQ5, ZNFX1, GFPT1, MRGBP, CDC42SE2, ZYG11B, PARP8, MAPK8IP3, MBLAC2, TP53INP2, LGR4, TBC1D8B, CHL1, UBE2E2, MDGA1, KIF2A, GRIA2, FRMD6, GOLGA7, ODR4, FAM20B, GALNT1, LRRFIP1, SLC18A2, PRKAR2B, OTUB2, CCSER2, SLAIN1, VASH2, DAZAP1, DHX29, MTMR6, FBRSL1, MAPK1IP1L, COL1A1, UBR3, PAN3, ZC4H2, FAM81A, ADAM10, DNAJC13, TMEM9B, CBX7, STK38, ST8SIA5, ATXN2, CSDE1, BCLAF3, PCDHA5, INSYN2B, SLF2, TEAD1, GABRB2, DNA2, RNF114, SPSB1, UBE2H, SORBS1, RSBN1, HNRNPA1, CASKIN1, RASSF2, FAM13B, PIGH, BBX, CDCA7L, MARCHF4, TENM1, SYPL1, PAG1, CARMIL1, FBXL2, PTPRA, CD47, DPP6, CERT1, MPPED2, FOXP2, KCND2, SHISA6, FGD4, NPY1R, SCAI, SATB2, PLAG1, FBXO41, RCBTB1, MINDY2, PIK3C2A, SOX5, MINAR1, SRSF10, PXN, CRKL, CACNA1I, ADAMTS5, DDX17, SHANK2, BICD1, KLHL25, HIC2, PHC3, SSR3, SAMTOR, ERC2, KALRN, LCORL, MAST4, ARPP19, FGF12, RAP1GDS1, USP48, RARA, ARK2C, ZFX, PCDHA1, DIRAS2, MED17, EPS8, GHITM, PUM2, NRCAM, L3MBTL3, PDSS2, AGPAT3, ZMIZ1, SLC22A23, CLCN5, GPR85, RNF38, TMEM132B, MAN2A1, UGP2, BAZ2B, PTPRT, CYBRD1, MME, KLF9, EYA4, EXTL3, ARID4B, SMCHD1, RFX3, SEC14L1, HLF, SERP1, LMNB1, SHISA9, MARK1, IPO8, KCNH1, RHOBTB1, PLA2R1, PPP4R3B, RAB6A, ZNF202, TRAF5, EPHA8, NAB1, BCLAF1, MKX, YEATS4, ACSL1, AFF4, LYVE1, NACC1, ELOVL5, NF2, PLCL2, EIF5A2, UBE2G1, PCDHA3, LYPD6B, CNN1, RPS6KA6, BPNT2, SH3GL1, PIEZO2, SCN1A, SHC4, INSYN2A, BTBD3, IGF2, TNFAIP1, RBM18, CALN1, CLEC5A, FAM13A, POLR2C, CTNND2, CA2, TSPAN3, MTMR12, SSR1, ADO, MAGI2, PLD5, LPP, RYBP, NHSL3, MTURN, PARD6B, RET, MCF2, PLCXD3, NHLRC3, VSIG10, GDPD5, SLAIN2, AFAP1L1, CCN2, GRM3, PRKG1, BTG2, GABPA, SPOPL, FRMD4A, MRPL19, HS6ST3, ZNF236, UBN2, SGCD, ETS2, AIF1L, MBNL1, HOXB3, SLC35B2, PEX5L, DNAAF9, DCP2, CCDC88A, C11orf87, GET4, KCTD9, TRMT13, SAMD12, PURB, SMG7, KCNK2, SERTAD4, GRAMD4, REPS2, RPS6KB1, SENP1, NBEA, SNX13, NFE2L1, PURA, PTPRR, DYNC1LI1, TMEM47, POLD3, ABCD4, SORCS1, SAMD8, SLC24A4, PCDHA12, SP100, JMY, TRMT9B, COA5, MTMR1, PSMC2, CPNE8, ZBTB20, SPAST, KIAA0040, CHFR, CREBZF, CNKSR3, NAV1, ZFYVE26, YWHAZ, FAAP100, FAM3C, PCDHA10, KLF3, VAV3, SYT1, HP1BP3, SERBP1, RAB1A, EGLN3, SOCS4, MDGA2, NR1D2, KLHL13, KPNA4, ZMAT4, SEMA6A, SLC12A2, USP32, LHX4, CBX5, GJA1, NAV3, IKZF1, PCDHAC2, AGO4, CBL, RUNX2, EPHA5, SEC61A1, UGT8, RAP1GAP, BRCC3, QSER1, MYO16, GAB2, SCAMP5, ROBO1, TULP3, PLEKHG1, ARAF, RHOQ, MPP2, USP34, ARHGAP26, CACUL1, KCNT1, IRAG1, PPP4R2, BIVM, GPM6A, AZIN1, LCOR, SOX11, PCDHA4, UBL3, ZNF37A, UBE3A, FRZB, DDX21, DBNDD1, ERBB4, MDFIC, GRIP1, ABI2, THSD7A, KIF16B, RAB3B, FGFR2, PPME1, GNAO1, DCX, HIVEP2, NDRG4, PHF24, BDP1, CHM, CALM1, SERPINI1, PPARGC1A, KAT8, CTTNBP2NL, ITSN1, ANKRD52, WDR47, TNC, SLC16A10, SH3D19, ZNF532, GPR63, ZNF697, TPBGL, GAN, KMT2A, CLK3, SENP5, TMEM163, MOB1B, PPP1CB, IGF1, ANKRD40, COMMD8, TMEM64, GUCY1A2, KGD4, CHST8, RNF103, JADE3, SLITRK6, IKBKB, ZNF654, SLC9A6, TAF11, TRPS1, ANKRD44, KCNJ6, FAM162B, ITM2C, PPP2R5A, ZNF385A, WDR7, PLEKHF2, BMI1, ASAP1, WASF3, SCN2B, SMPD3, NCAN, ANKRD27, UEVLD, BRPF3, DOLPP1, RGS20, KIF3C, KCNA1, POU2F1, TMEM178A, LHX1, SHMT1, CDS1, FLT1, NRN1, CDC42BPA, DST, TMEM68, PHF20, GALNT3, SOCS3, LRP1B, ARHGAP5, OTUD7B, AP3M1, RABEP1, PCDHA2, ARAP2, PCGF2, POU3F2, TMEM33, RYK, GNAI2, TAOK3, PLXNA2, GLIPR2, CACNB4, SOCS6, OBI1, HCN3, RAPGEF5, SERTAD2, GPR137C, ETNK1, CENPB, JAG1, ABL2, DPF3, LRCH4, CEP85L, ST8SIA4, RCC1, PPP6C, ATXN1, BCL11B, CABLES1, PSD3, ZRANB1, DACH1, ADCY9, NXT2, MYSM1, HCFC1, SCN2A, PLCG1, C1orf21, UBQLN2, HTR7, AKT3, CNTNAP2, GPD1L, TMPO, PPP1CC, AGO3, NUFIP2, YPEL2, INHBB, PLPP3, BEND3, TMEM150C, MBD6, RBBP9, SETBP1, MARCKS, BAHD1, METTL21A, ERMP1, RAPGEF4, WDR48, ADIPOR2, DYNC1I2, SH3BP4, CLCN3, SLC35F1, PCNP, DCAF10, PDE12, TBC1D12, GRIK3, SNAI2, NUMB, PCDHA8, GPR45, MEPCE, FUBP1, ARF6, ORC5, ARB2A, MID2, NRXN3, FANCI, RIC3, HNRNPA1L2, POPDC1, CNOT7, ADGRL3, ARL8B, PDYN, CETN2, KDM5A, RNF220, ZFP91, EXOC5, OTP, TXNDC5, TOB1, NMT2, FLRT3, AP1S2, NOTCH2, SNCAIP, ALAS2, TMX1, PPP1R12C, TLK2, PRLR, SYS1, C3orf70, DAAM1, CCDC6, MVB12B, USP9X, DCBLD2, HNRNPC, PKN2, RRP1B, PHAF1, GRIK5, SLC7A11, MECP2, MTF2, NLGN1, THTPA, CPEB2, BIRC6, MED1, FRMD4B, PPP2R2C, AKIRIN1, EDEM1, RFFL, ANK1, EPB41L1, PAIP2, NUP50, HPGD, CDK17, COA1, PTPRK, PHF6, SLC17A6, LRRC55, BCAT1, ARL3, CSMD3, TSPAN5, LARP4B, PCDHAC1, ZDHHC2, NR3C1, ARHGEF12, SERINC5, TFAP2E, RBM47, SPECC1L, EBF1, CNOT6L, STXBP1, CADM2, INTS6, ZKSCAN1, HECTD4, TNIK, STYX, PDE8B, DKK3, EPHA7, MEGF9, GDE1, CCP110, MIDEAS, CNOT2, PCDH8, RAB8B, SACS, KANSL1, XPO5, NFATC3, KDM2A, MYT1L, SH3KBP1, SNTB2, GOLT1B, PUM1, FCHSD2, RND3, BCL11A, SPAG9, RORA, RNF139, JADE2, GNAI3, HNRNPA3, GASK1B, FOXN3, AMMECR1, GREM1, FKBP1A, TMEM25, ZNF609, HS3ST2, CILK1, ELOVL4, WIPF2, IKZF2, ISLR2, ZNF831, RIPOR2, TOX3, ZDHHC8, TRPC3, SHTN1, MSL2, SRCIN1, SUPT20H, PIK3R1, PTPRM, JADE1, SLC6A6, LIFR, ACTN1, DCUN1D1, CALU, NPAS2, YIPF6, SLC5A3, ELFN2, SSH1, LRIG1, RASAL2, RPP25, CDH2, CHD6, SNX4, RNF19B, PPP2R5C, TRHDE, ELL2, MYORG, MIER3, FHL5, IDH3A, TCF19, ANO4, RIMS3, DNAL1, C7orf25, THOC2, PLXNC1, NEURL4, ZBTB41, ADGRL1, PLXNA4, LASP1, VAMP7, PLPPR4, ARL5B, FLRT2, GRM1, AGAP1, NFIX, ZWILCH, TANC2, MCC, DDX6, FYCO1, ZNF583, GPAM, HIPK1, GNG3, LAMP2, FZD4, SEMA6B, DNAJC27, CCDC89, MAP3K2, EIF3J, YTHDF3, ZDHHC23, CDK8, TCF20, CUL3, DCDC2, ADARB1, TENM3, SASH1, ELMO1, KDM3B, LMLN, CBX1, DUSP5, TTC39C, RASSF5, MAFG, LDLRAD4, THAP6, C6orf120, YY1, SYNJ1, SDC2, KLHDC10, SFMBT1, STXBP5, UNC13A, SIAH2, TPD52, FAM217B, CTNNA2, SLC16A14, NECTIN1, ANKRD13B, NEBL, SCRT1, CREB1, PHIP, TGIF2, EIF5B, PDE3A, PPP1R26, SRP72, SNX18, TMEM151A, BICDL1, NRAS, EFNB2, CORO1C, SKIL, DESI2, PCMTD2, SACM1L, SYNGR1, OXSR1, ABLIM3, CAMKK2, SV2A, RELN, GALNT13, PTPN11, WASL, STEAP3, SEPHS1, LOX, ANKRD34A, CASK, INSIG1, HAPLN1, AK4, VOPP1, PKP4, AGO1, DIRAS1, C6orf62, RAB30, SLC6A17, TUB, KCTD16, SP1, ABRAXAS2, RANBP10, KLHL29, CAPZA2, FHOD3, GPR153, GRIA4, WNT2B, LGALSL, UBE2D1, SLK, CAB39L, CELF1, FBXO28, CDK6, RABGAP1L, KIRREL3, ZMIZ2, THRB, NAPEPLD, SLC38A1, TSPAN9, USP45, TCF7L2, DPY19L3, RAPGEF2, PCLO, LRCH1, CELF6, RTN3, NEXMIF, BCL9, PI4K2A, CHST3, SH3RF1, PRKCE, PCDHA13, TRIM9, TACC1, SLC6A1, SIK2, RUNX1T1, NAA15, LRRC7, TP53INP1, L3MBTL4, GSK3B, ADGRB3, SEPTIN6, GNAS, RIF1, LMO3, KIF21B, SYT13, RICTOR, RTN4, RIMBP2, TSLIG3A, TMEM123, ABCG4, ATRX, LMO7, RLIM, NUDT10, KLF8, SRGAP3, ZIC5, MITF, MOSPD1, LHFPL6, UQCR10, DAGLA, LPCAT1, HECTD2, EXD2, ST18, GLCE, NFAM1, ZBTB11, PDE7A, SPRED2, YWHAB, PCDHA6, PLGRKT, RCOR1, FAF2, SYNE1, ZEB2, SLC39A1, B3GAT1, DNMT3A, CCDC50, SREK1, ASIC1, C5orf15, SOCS5, RPS6KA3, DCLK1, ATRN, PDGFRA, RIMS1, KCNA3, SPRED1, PHETA1, LYSMD3, RIMS4, STAU2, UBE2Q2, RNF41, DOCK9, SLC1A2, FCHO2, SCAF11, DDX5, UBE2V2, EBF3, SPOCK3, FRMPD4, ATL1, ITPR2, HIVEP1, SETD7, WDR44, ZBTB34
Column: Table5.xlsx-mir-218_brain_targets-ABCD2

Genes (256): RCBTB1, MARK1, CBX5, ELL2, ERBB4, CPEB2, MAP3K2, TENM1, ERMP1, MIER3, BCL9, STXBP5, MEF2C, JADE3, IKZF2, POU2F1, PTP4A1, GREM1, CACUL1, RAPGEF2, ROBO1, ZFYVE26, GSK3B, DCX, STYX, GPR137C, RIF1, CHL1, ELOVL5, FLRT3, UBN2, SOCS3, ARF6, FAM13A, PURA, NFATC3, PRLR, SLC5A3, ZBTB11, ARID4B, MPP2, MED12L, SMCHD1, ARHGAP26, SLC12A2, STXBP1, ONECUT2, LMNB1, VOPP1, YWHAZ, PCMTD2, UBL3, TCF7L2, SCN2A, AFF4, TOB1, PCNP, SRSF10, EPHA7, LCORL, UBR3, YPEL2, PFN2, DCBLD2, AZIN1, ORC2, NUFIP2, ST8SIA4, RORA, ATXN1, JDP2, HOOK1, CLCN5, MECP2, NR3C1, ARK2C, CACNB4, GRIA2, GNAO1, SCAI, TXNDC5, FOXP2, CCSER2, UBE2G1, UBQLN2, FRMD6, BDP1, PPP2CB, CNKSR3, KLF12, SPRED1, FRZB, SLC35F1, RABGAP1L, NFIA, ZBTB41, TEAD1, MAST4, KLF3, WDR44, SYPL1, ZKSCAN1, SERBP1, WDR7, MTF2, CILK1, ADRB1, AGO3, ANO4, AGO1, KIT, DNMT3A, ZEB2, PUM2, USP48, MAGI2, NRCAM, SRGAP3, PCGF5, WDR26, PHF24, GNAI1, SHTN1, SPOPL, BAZ2B, CRKL, NLGN1, SCAF11, IGF1, CADM2, CALU, GFPT1, FLT1, FCHO2, BCLAF1, PSD3, MOB1B, GRIA4, GABPA, RAPGEF4, BIVM, FAM20B, RAB8A, USP32, RIMBP2, SPAST, FAM13B, DNAJC13, SLC6A6, MBNL2, TENM3, ZBTB34, SH3RF1, SSR3, DCLK1, GRM3, NRAS, KLF9, ITSN1, SETD7, EIF5A2, EBF1, KDM2A, THOC2, VAV3, HIVEP1, SAMD12, SH3D19, RUNX2, LCOR, MYT1L, CREBZF, GLCE, RSBN1, DNAJC27, BIRC6, KIF16B, THSD7A, LMLN, LOX, NRXN3, DESI2, PAIP2, SNX18, PEX5L, HNRNPA3, PAG1, GALNT1, SCN1A, SLC38A1, ARPP19, RCOR1, SAMD8, HS6ST3, SSR1, NAV3, SOCS6, KCNA3, RAB8B, JMY, CAPZA2, DOLPP1, KMT2A, TMEM47, CPNE8, SRP72, ETNK1, TRPS1, GNAI2, ZFX, BCL11A, RNF220, GJA1, GAN, FAM81A, RICTOR, LIFR, PLPPR4, GALNT3, YTHDF3, SATB2, WASL, ANKRD44, THRB, SAMTOR, ADO, GUCY1A2, ADAMTS5, AKT3, PPARGC1A, C6orf62, MAFG, TSLIG3A, NUP50, BCL11B, DDX5, YIPF6, CREB1, LPP, SLC7A11, DDX6, GSKIP, MBNL1, SHOC2, RUNX1T1, NUMB, UBE2V2, SMG7, PTPRK, CCDC6, TP53INP1, ORC5, PHC3, PDE7A, RASAL2, PCLO
Column: Table5.xlsx-Shared_targets-ABRAXAS2

Paper: PMC12900758 (part 3 of 3)
